Paper: PMC12094185 (part 1 of 4)
Gene lists read by software from the paper's tables and supplementary files (Rummagene). Names were converted to human gene symbols, whatever the organism studied; row order is not kept.

Column: jcb_202408042_tables1.xlsx-B-Centrioles_Cilia-Nematomorpha-Gene_Name
Genes (154): DNAAF5 DRC11 CFAP251 IFT52 DRC7 CCDC180 ENKUR CFAP52 EFHC1 CC2D2A MORN3 DNAAF11 BBS9 DNAAF3 DNAH6 DAW1 CEP290 IFT140 DRC3 CFAP53 DNAAF4 DLEC1 DYNC2I1 C2CD3 SPAG1 CYB5D1 SPAG17 KIFAP3 TMEM216 CFAP300 IFT43 KIF3A DNAI2 CFAP99 RSPH9 RSPH10B2 CFAP70 DRC8 CFAP263 BBS4 CCDC39 CFAP298 CPAP DNAAF9 SPATA4 TMEM107 ROPN1L DNAH1 TTC8 DRC1 SPAG16 IFT20 IFT38 IFT88 ARL6 DRC10 RSPH3 DRC5 ZMYND10 RPGRIP1L ODAD3 IFT54 DNAI1 CFAP119 IFT46 DNAAF2 CEP83 DNAAF6 IFT81 IFT56 IFT172 BBS5 RSPH14 CFAP210 ZMYND12 IFT27 DNAJB13 DNAL1 LRRC56 IFT122 CFAP45 CFAP46 B9D1 CEP135 CCDC40 CFAP65 DNAI3 LRRC34 DRC4 DRC9 DYNC2LI1 DNAH7 DNAL4 RIBC2 IFT25 CFAP74 WDR19 BBS7 DNAH10 CFAP54 RSPH1 PIH1D1 BBS1 DNAH2 TTC29 KIF3B CFAP91 LRRC72 B9D2 NPHP4 DRC2 DNAAF19 IFT80 SPEF2 CFAP184 BBS2 LRGUK WDR35 TMEM231 CFAP221 SASS6 RSPH4A DNAH17 PACRG MNS1 DNALI1 DYNC2I2 DNAAF10 TTC21B SPAG6 CFAP69 OFD1 NME7 SPATA17 DNAI4 STIL AHI1 IFT57 IQUB CFAP47 IFT74 IFT22 CEP164 MKS1 DNAAF1 MYCBPAP CFAP61 DNAI7 EFHB TMEM67 DNAH5 CFAP161 DYNC2H1 PIH1D2

Column: jcb_202408042_tables2.xlsx-A-BioID_SAS-4_S2_cells-Unnamed_93
Genes (11): EIF4ENIF1 CEP97 DLG5 CPAP STIL CEP135 PCM1 ARHGAP26 CCP110 COL4A6 ALMS1

Column: jcb_202408042_tables2.xlsx-B-Direct_TurboID_CMB_S2_Sol-Unnamed_93
Genes (402): C1QBP SEC24C GSTT1 IDH3G PITRM1 KMT2E MRPL11 CSNK1A1 ME3 ZC3H12A NUP155 RGPD1 NUDT19 BCAT1 MIB2 DCP1B TRAP1 HADHA CTBP2 GFM1 SENP1 ATAD3A ETFDH STOML2 SLC25A12 ELAC2 ADD1 GTPBP10 MRPL37 SUCLG2 HMGB1 HAUS6 ATP5PD IDI1 TJP1 MARS2 VAPA MAGI1 GOLGB1 DLD DLG5 CEP192 PHPT1 APC ISCU SORBS2 NEMF ALDH4A1 CCDC93 GAK MRPS25 CAPRIN2 GLRX5 MRPL41 ATAD1 GRPEL1 CCT8 USP10 NUP54 HEMK1 CS POC1A RPS23 OGDH PRRC2A ECHS1 PGAM5 LARP4 LONP1 N4BP2 TUFM EPB41L1 MRPS7 SNX33 NUP88 OXCT1 BAZ2B CLINT1 TNRC6C LMNA MRPL46 TUBGCP3 EIF4G2 DLST LASP1 NOP16 TPD52L2 NMT2 STK26 QDPR GOLGA4 BCOR ARFGAP2 CEP135 TOP1 COPB2 FDXR PDHB SERBP1 STIL CAMSAP2 CDK5RAP2 RPS25 PHLDB2 EPS8L1 AIMP1 HSD17B10 NARS2 XRN1 GPT2 DNAJA1 COQ8A BCL9 HELZ RRP36 UQCC1 HDLBP NDUFS1 HSD17B12 MRPL54 TTC1 MRPS18B PTGES2 EDC4 NCOR2 ECHDC2 AGK TPR IRS1 ARID4A NFS1 FRMD1 ARFGAP1 NIPSNAP1 HAGH TNIK MRPL28 BEGAIN HIBADH DMAC2 EPS15L1 ALDH5A1 EHD1 GUCY2F ACSF2 NEDD1 ENAH PTPMT1 MRPS17 COX5A ACAA2 GRHPR MRPL53 SDHB UQCC2 ARHGAP17 MIPEP ARHGAP21 NDUFA10 ACADSB BIRC6 UQCRC2 LARP1 HSDL2 NAXD SF3B3 NDUFV1 LRPPRC CHD3 COQ6 CSNK2B HOMER2 PXN ZC3H15 GUF1 L2HGDH PCM1 CCT7 JPT2 VWA8 DDX18 BUB1 CD2AP GTPBP3 FARS2 TAX1BP3 CPAP LIMS1 TLN1 PLEKHA5 CNOT4 FAM185A CPT2 ABCF1 CLPX FMNL3 SARM1 NDUFAF6 MRPL3 IDH3B TRIP11 TXNRD2 GGACT ANKRD17 PDCL3 PMPCA LIMD1 FAHD2A SRP54 UBP1 MRPS30 ARHGEF11 EIF4E NDUFS7 DTNB ATG16L1 ATPAF2 ATP5F1A LLPH BCS1L SDHA AFDN NDUFS3 EIF5B GIGYF2 MRPL2 CNOT6 NDUFV2 LDB3 DKC1 UBAP2 PARS2 FMR1 DDX43 DDX3X SNX6 GORAB PRODH EIF4G1 ESF1 STRIP1 GAB1 FDPS SIN3A HCFC1 PTCD3 NOP2 ACADM SMG6 ACSL3 SUCLG1 PDPR SH3RF3 COX6A1 CCT2 YTHDF2 IDH3A TIMM44 CACYBP HSPA9 SLMAP AXIN1 ERAL1 PMPCB HMGCL WARS2 FECH HBS1L NPEPL1 GARS1 FAM193A LSM14B GSPT2 TDRD3 AASS NUBPL MED26 ALYREF POLDIP2 PLA2G6 RASSF2 SLK SLC25A11 ACADVL EPN1 ETFA NUDC SUCLA2 ELOA MRPS18C CDC42BPB SMAP1 RBM15 RPS19 IDH1 MRM3 TACC3 FASTKD4 DLAT DNAJA3 NFX1 EDC3 TMA16 MTG1 STRN3 CTTN TOM1L2 ATP5IF1 UBA52 MTREX RPL29 LPP WWC1 TSFM HSPD1 ACO2 SUPT16H EXD1 TNK2 SVIL BBOX1 TARS1 MARK3 ARHGAP26 GCDH KIF11 AK3 MRPS34 PPP5C PRORP METTL17 MPND CCDC6 PDHA1 ATP5PB DDX6 TMOD1 LRRFIP2 RPL37A GSTZ1 EIF4ENIF1 SGPL1 ACADS CYLD ACAT1 GOLGA2 MISO1 SAFB2 ALDH2 DAB2IP PPA2 CNTROB ETFB MTG2 HADHB CCNA2 FBL LARS2 NSUN4 PRDX3 HSPA4L TMA7 ALDH6A1 C5orf63 USP9X MIB1 NUP214 MRPL32 SPG7 GSK3B CHD8 CISD3 MRPL16 NUP50 TRIO WIPF2 YAP1 DVL3 VIPAS39 STK3 NUP98 GLS COX5B D2HGDH SETDB1 CTTNBP2NL PATL1 NDUFS8 DDX28 MRPS9 LIAS SOD2 PRDX5 CKAP5 PSMC5 PPOX CCDC22 MRPL39 AFG3L2 ISCA1 SNAP29 IPO7

Column: jcb_202408042_tables2.xlsx-C-Direct_TurboID_CMB_S2_Pel-Unnamed_93
Genes (63): CEP192 SUMO3 USP9X NUP88 EDC3 PCNT ANKRD17 NUP155 ATAD3A DLG5 TPR TNRC6C TPD52L2 RGPD1 NUP98 HCFC1 EIF4ENIF1 GIGYF2 PABPC4 SVIL EIF4G1 CPAP TTC14 NUP54 SLMAP UBAP2 GSPT2 ARHGAP26 PCM1 PSMC5 MIB2 RPL37 CEP135 COPB2 PMPCA MIB1 NUP50 MTREX TDRD3 IPO7 DCP1B NUP107 ABCF2 SLU7 CAMSAP2 NUP214 TLN1 CDC42BPB EIF4E TTC1 EPB41L1 TJP1 CHD8 CEP295 LASP1 CYLD HADHB CCT8 SRSF4 ADD1 CNTROB CCDC93 N4BP2

Column: jcb_202408042_tables2.xlsx-D-Indirect_TurboID_CMB_Testes-Unnamed_93
Genes (333): MED1 SVIL TAGLN3 SMARCE1 CCDC93 JPT2 TPR RGPD1 TNIK NSFL1C UBE4B VAV1 DRG2 CTTN DNM1L BICC1 TMSB4X C9orf78 BIRC6 TDRD6 SF3B3 HEATR5B PRPS1 TOM1L2 PPM1B NEDD1 EPS15L1 ABCF2 DUS4L NOVA2 NUP62 GIGYF2 OSBPL2 EPS8L1 SRP54 PLIN1 TJP1 FAM114A2 ECPAS NPLOC4 C1orf50 PSMB7 NAE1 UCHL3 CARS1 EEF1D EIF3C PPM1G PAIP1 EIF5 INTS3 SRP72 LRRFIP2 CADPS SORBS2 LPP DAXX ARHGAP32 KARS1 DPYS NUDC DPCD RANGAP1 STAM BTF3 DCTN1 PSMD14 RUVBL1 DAP CYLD PITX2 UBE2G1 AMPD2 PARD6B TCF25 LRRC40 TRIP11 CACYBP EEF1AKMT2 UBA5 CAPRIN2 PSME3 VCP BPTF ENSA SURF6 VAPA EIF3H CSTF3 HBS1L ABR IPO7 DTYMK MTMR10 ATG3 NEMF RPS19 PKN2 CCT7 CDC37 CNTROB PPP1R7 STXBP5 BPNT1 FUNDC1 TRAPPC5 ARFGAP2 ARFGAP1 SMTNL1 BTF3L4 SEPHS1 USP5 ELP1 PCYT2 OLA1 EIF3F CCDC13 MIB2 TARS1 IMPA1 EIF4G2 SPAST DCP1B TNNI2 SPAG1 REPS2 BCAS3 SCFD1 IST1 DRG1 FTSJ3 DDX43 GIPC1 PI4K2B DLGAP2 KLHDC4 GOLGA2 GCN1 DDX19A C8orf33 DENND4A SNX33 DST STK26 LRFN1 CFAP44 USP9X VBP1 NME7 PICALM SLMAP ACOX1 SPTBN5 RIOK1 CNOT7 GYS1 BLTP1 CNOT6 UNC13A PSMC5 DNAJC2 AMPH XRN1 IARS1 TNRC6C SRPK1 PSMA1 VPS13C PPP6R3 DVL3 TLN1 DRC4 NUP155 EIF4E GAK CCDC40 FSIP2 ARCN1 HSD17B4 CLINT1 CYC1 MTAP NUP214 PHKA1 LAMTOR3 TRIP12 MARS1 PELP1 PITPNB NOP58 USP7 CFAP43 PSMD7 G6PD NUP54 EHD1 LCA5L PDCD6IP ARHGAP17 USP34 CAMK1D PRRC2A XDH WIPF2 HCFC1 CSNK1A1 TACC3 EIF3D PRDX6 ANKRD17 SIN3A CCDC22 TNK2 TRIO EIF2B4 HIP1 VIPAS39 HMBS PFDN5 DDX3X PCBP3 PLS3 PSMA6 UBR4 EIF4G1 GOLGB1 PPP5C CCDC146 PIKFYVE EXOC1 CTTNBP2NL NAP1L1 HNRNPL CHMP2B ZNF598 LARP4 CHD8 DYNC1LI1 NAPB EXD1 GSK3B EIF4ENIF1 CCT8 PTPN1 PFKFB2 DIS3L2 EDC4 MAP4 IRS1 PATL1 OGT CIAPIN1 MYO7A HDLBP PCM1 ARHGAP35 TMOD1 SETDB1 BNIP1 ISYNA1 PXN TTC1 RAD17 NUP98 EIF2A RRM1 PEX19 EIF3J CCDC39 CNOT4 ETF1 FKBP4 KLC1 CEP78 STIP1 N4BP2 SNX6 CPEB2 QKI MOSPD2 NMT2 VPS53 SEC16A DBNL CPAP ATXN2 GALK2 EIF5B MYO6 EIF2S2 TEKT3 PPP2R5D KLHL2 EIF3A USP10 YY1 NUP88 PAPSS2 DAB2IP UBAP2 ARRB1 ZC3H15 CIAO3 LASP1 MIB1 MED26 GSPT2 EDC3 GOLGA4 ABCF3 RPLP0 CDC42BPB DNAJA1 DNAAF1 SRP68 SAXO2 GTPBP4 ASCC3 RPAP3 PLA2G6 IDH1 SERBP1 MTHFSD WIPI2 CCT2 CCT6A UTP15 HYKK TPD52L2 LARP1 CLIP1 TXN AHSA1

Column: jcb_202408042_tables2.xlsx-E-Comparison_proximity_analyses-Human_ortholog_-_Name; jcb_202408042_tables2.xlsx-E-Comparison_proximity_analyses-HGNC_ID
Genes (630): NOVA2 CDK5RAP2 ABR PSMD14 ATAD3A SMTNL1 DAXX SAXO2 PHKA1 NSFL1C CSNK1A1 DLD AMPH PRDX6 DUS4L YTHDF2 NPLOC4 KIF11 ENAH CCDC22 ECPAS CCDC6 KMT2E SMARCE1 TDRD6 PARD6B USP34 GALK2 HOMER2 BICC1 RPAP3 NUP50 PSMA1 GIPC1 PLS3 COX5A LLPH DRG2 ARRB1 IMPA1 ALDH4A1 HMGB1 WWC1 XRN1 SUCLG1 MYO6 DNAJC2 BCOR ETF1 CTTN DDX28 RANGAP1 CNOT4 ARHGAP35 NFS1 NDUFAF6 YAP1 PTGES2 AFG3L2 PIKFYVE NDUFV1 TDRD3 DNAAF1 PMPCB GLRX5 NUP88 WIPF2 WARS2 CCDC146 MPND HAUS6 LRPPRC PELP1 PDCL3 TRAPPC5 CARS1 CAMSAP2 NDUFS1 ENSA DCP1B SNAP29 DIS3L2 DAB2IP HSPA9 PABPC4 NEMF ALDH2 G6PD MTREX FARS2 PSMB7 CDC37 VAV1 AK3 DDX3X MRPL54 SETDB1 SPG7 PFDN5 TJP1 EHD1 UQCC1 LRFN1 ECHS1 IRS1 LAMTOR3 MRPL46 ELOA DLAT PDHB TARS1 GAK ACADS FDPS MIB2 TMA16 PITX2 N4BP2 ZC3H12A NDUFS3 NEDD1 EDC3 SDHB PPP1R7 RPL37 TMA7 RPS23 MAP4 ACAT1 DMAC2 KARS1 POLDIP2 TRIP11 NSUN4 MED1 NME7 CCT2 SNX33 ACADVL CCT6A ACSF2 IDH3G PMPCA MRPS7 ATP5IF1 IARS1 VPS13C BTF3L4 LASP1 PHLDB2 MRPL16 USP5 CKAP5 PXN BIRC6 ARFGAP2 UBA52 POC1A PICALM SGPL1 ARHGAP26 NPEPL1 NDUFA10 SLC25A11 LSM14B HADHB CEP78 PARS2 EIF4ENIF1 DBNL FSIP2 WIPI2 PDPR SVIL HMGCL CEP295 ALYREF MRPS9 CNOT6 C9orf78 DDX43 SCFD1 TUFM SUCLA2 BBOX1 ARHGAP32 STK26 GARS1 BNIP1 ARID4A ECHDC2 CHMP2B GCN1 ESF1 NIPSNAP1 GORAB KLHDC4 SENP1 MTG2 PPM1G GTPBP10 CTBP2 SUMO3 USP7 NAXD MRPL32 ACOX1 AGK KLC1 GPT2 ISCA1 BEGAIN ATAD1 LARS2 ATP5PB CAMK1D GCDH PRPS1 STAM USP9X OLA1 MRPS17 LRRFIP2 CISD3 RPL29 DPYS GSTZ1 GSTT1 TUBGCP3 SORBS2 CPEB2 PEX19 TNNI2 PATL1 C5orf63 DDX18 FECH BUB1 COX6A1 GFM1 BTF3 UBE2G1 ELP1 SUCLG2 SNX6 EEF1D TLN1 FRMD1 EDC4 NAPB GRPEL1 ATP5F1A MRM3 PITRM1 PRDX5 SURF6 NDUFS8 SRP54 HSPD1 LIAS MARS2 STRIP1 HSD17B12 FKBP4 XDH IDH3B CEP192 SUPT16H CCT8 VCP LIMS1 ACADSB CACYBP LCA5L CCDC93 UBA5 EPS8L1 RPS19 NARS2 MRPS34 HAGH REPS2 ALDH6A1 HADHA SRSF4 TRIP12 LMNA UQCC2 NAE1 ACO2 DST GSPT2 MTAP CIAO3 DLG5 TOP1 ARCN1 SMG6 PLA2G6 MRPS18B CYC1 HIP1 GOLGA4 FTSJ3 UBR4 CYLD HIBADH NMT2 GOLGB1 NOP16 D2HGDH DNAJA1 LRRC40 CADPS TTC1 EIF2B4 PRDX3 ADD1 EXD1 ACADM ALDH5A1 METTL17 TPR TMSB4X NOP2 QDPR EIF2A ETFB EIF3C EIF2S2 CCDC13 SOD2 ETFDH PCM1 C1QBP HELZ SH3RF3 TRIO DENND4A UQCRC2 DVL3 SEC16A SLK GAB1 HSDL2 ANKRD17 EIF5 PDCD6IP FBL PRRC2A CCNA2 TAGLN3 FMNL3 QKI IDH3A CLIP1 EIF4G2 PSME3 LIMD1 EIF3J RPLP0 CD2AP VIPAS39 GRHPR BPTF CLINT1 NUP214 ETFA AASS MED26 ATPAF2 GTPBP3 ABCF1 BPNT1 ACSL3 PPP5C BCAT1 ERAL1 BLTP1 BCAS3 OSBPL2 TNIK DDX6 LDB3 RRP36 EIF3H SIN3A SRP72 GTPBP4 SPAST VPS53 RGPD1 MRPL39 NUP62 SEC24C BAZ2B SF3B3 STIL UBE4B HDLBP DPCD AFDN CCDC39 ELAC2 UBP1 MRPL28 LPP DNM1L TSFM PSMD7 CAPRIN2 DNAJA3 IST1 DRG1 PSMC5 EIF4G1 GOLGA2 PGAM5 RASSF2 CCT7 UCHL3 NUP98 FASTKD4 HSD17B4 SLMAP C1orf50 YY1 FAM185A PAPSS2 MRPL2 GUCY2F MARK3 IDI1 RPL37A VAPA FDXR PRORP LARP1 NCOR2 TRAP1 OGT NOP58 MRPS25 NUDT19 LARP4 ISCU PPOX UNC13A MYO7A NUBPL IPO7 DKC1 ME3 STIP1 GYS1 MISO1 ATP5PD GGACT TMOD1 NDUFS7 AMPD2 IDH1 NUP155 PTPMT1 MRPL3 PI4K2B DTNB COQ8A EIF3D SARM1 ABCF2 CTTNBP2NL UTP15 ARFGAP1 TIMM44 ZC3H15 CDC42BPB INTS3 CFAP44 FMR1 NUDC FAM193A SERBP1 MAGI1 HYKK MOSPD2 OXCT1 MRPS30 C8orf33 ARHGEF11 TPD52L2 CEP135 SAFB2 PCBP3 CIAPIN1 CPT2 APC LONP1 ISYNA1 COX5B PHPT1 VBP1 NUP54 CCDC40 PCYT2 RUVBL1 PAIP1 CS MRPL41 SPTBN5 PLIN1 MARS1 DLGAP2 MRPL53 RPS25 ATXN2 ASCC3 STK3 L2HGDH PRODH TOM1L2 UBAP2 HSPA4L EIF5B DAP AIMP1 PCNT FAM114A2 PPP2R5D HEATR5B CNTROB HEMK1 BCL9 PTPN1 MRPS18C EEF1AKMT2 ZNF598 EPN1 TTC14 DLST EPS15L1 EIF3F MTHFSD HMBS PTCD3 MTMR10 RAD17 EIF3A CFAP43 CSNK2B DCTN1 NDUFV2 PPA2 GSK3B MRPL11 MIPEP FUNDC1 BCS1L TCF25 ACAA2 CNOT7 FAHD2A ATG16L1 TNRC6C HSD17B10 HBS1L MRPL37 MIB1 PKN2 CLPX AHSA1 STRN3 PPM1B OGDH RRM1 CSTF3 ARHGAP17 ARHGAP21 HCFC1 CHD8 ATG3 COPB2 AXIN1 COQ6 EXOC1 DTYMK NAP1L1 NUP107 SLC25A12 EIF4E PFKFB2 PPP6R3 CPAP JPT2 EPB41L1 TXN STXBP5 KLHL2 VWA8 PLEKHA5 PDHA1 GIGYF2 ABCF3 DRC4 SEPHS1 DDX19A STOML2 CHD3 SRP68 TEKT3 SMAP1 SPAG1 RIOK1 TXNRD2 PITPNB NFX1 TAX1BP3 PSMA6 GLS SDHA MTG1 SRPK1 GUF1 TACC3 DYNC1LI1 RBM15 HNRNPL SLU7 TNK2 USP10

Column: jcb_202408042_tables2.xlsx-E-Comparison_proximity_analyses-Ensembl_gene_ID
Genes (628): PSMB7 WIPI2 CLIP1 VCP UNC13A USP34 CPEB2 LRFN1 PSMC3IP HMGCL SRSF4 ELOA XDH CLPX PITPNB GORAB RPL37 ISCA1 TTC14 PRDX6 EIF4ENIF1 STXBP5 UCHL3 ISCU BCAS3 EIF4G2 PPP2R5D STIP1 L2HGDH CTBP2 MRPS17 C5orf63 WIPF2 COX5A ACAT1 PMPCB NUDT19 QDPR LIMD1 DDX28 SH3RF3 BCAT1 ELP1 TLN1 BUB1 CDK5RAP2 PHKA1 SRP68 ALDH5A1 SERBP1 TAGLN3 CEP295 PTCD3 DENND4A SRPK1 PLEKHA5 LSM14B CARS1 G6PD ATP5PD MYO7A PTPMT1 QKI ACO2 NUP54 MRPL39 AASS ACADM NSFL1C RASSF2 ADD1 YTHDF2 CACYBP ESF1 AMPD2 UQCC1 MRPL46 RRP36 NMT2 PRORP STIL EXOC1 TDRD3 CYLD EDC3 ARFGAP1 PPM1G RPLP0 NME7 HIP1 CCDC146 CCT6A UQCRC2 DPCD PTPN1 MTG2 CAMSAP2 CAPRIN2 CHD8 KLHL2 GIPC1 MRPL3 VIPAS39 ARHGAP17 GOLGB1 DRG2 BPTF LARS2 WWC1 HEMK1 C1QBP LPP HMBS FAHD2A PPA2 PSMA1 MRPS18C MTMR10 SLU7 PIKFYVE FECH MRPS7 PHLDB2 GYS1 CCT7 SRP72 SARM1 ARHGAP26 UBR4 LIAS CCT8 EPS8L1 JPT2 NDUFV1 PELP1 NOP16 NUDC AIMP1 PDHA1 NSUN4 ALDH2 BIRC6 AK3 NUP214 IDH3B NAE1 OXCT1 CFAP44 SURF6 CYC1 MTHFSD HAUS6 D2HGDH DLD PPP6R3 BCS1L C8orf33 PDHB NDUFS8 KLHDC4 GCDH IPO7 PTGES2 DYNC1LI1 CNTROB GLRX5 MRPS30 TNRC6C AXIN1 NAP1L1 NOP2 TUFM FRMD1 NFX1 GUF1 EIF3J HEATR5B CEP135 ABR MRPS18B ALDH4A1 POC1A SOD2 PSMD7 ZC3H15 RPL29 SEC24C SORBS2 NIPSNAP1 BTF3 COX5B NAPB CSTF3 ABCF3 SDHA ERAL1 ABCF1 ACADS GRHPR SLK OSBPL2 FAM185A MRPS34 HOMER2 PDCL3 HSD17B12 CLINT1 MISO1 TPD52L2 EIF4G1 DBNL PARD6B NEDD1 EIF3F AFDN PLA2G6 ARHGAP35 HSDL2 MED26 LARP4 PLIN1 LONP1 SENP1 PABPC4 EPB41L1 ETFB DRC4 COPB2 EIF5 EIF4E HDLBP DVL3 PI4K2B EIF5B PSMA6 HELZ EDC4 DTYMK EIF3H DST PSMD14 SETDB1 SMAP1 PGAM5 FDXR CPT2 DNAAF1 DRG1 BTF3L4 KIF11 NOP56 NPLOC4 NUP98 ACSF2 RGPD1 C1orf50 ETF1 TSFM FAM114A2 VAV1 ELAC2 BAZ2B DLG5 MPND ARAP2 OGDH KMT2E MRPS9 COX6A1 GOLGA4 GUCY2F GSK3B EIF2A RPL37A LASP1 CFAP43 PRDX5 USP5 LIMS1 CD2AP LRPPRC GOLGA2 LARP1 PSME3 DDX19A AFG3L2 DNAJA3 VBP1 DTNB STK3 LRRFIP2 PRODH CCT2 DPYS TMSB4X FARS2 SAFB2 PPM1B FMR1 REPS2 PRDX3 DUS4L NUP155 PCYT2 WARS2 MIPEP DKC1 HIBADH ZNF598 TNK2 HSPA4L CIAPIN1 ARHGAP21 CCDC6 CKAP5 TMA16 TMOD1 NDUFS3 BEGAIN ATG3 ATAD1 GCN1 ACADVL SEC16A RANGAP1 PSMC5 HAGH EPS15L1 CSNK1A1 PXN DLST EEF1AKMT2 BCL9 HNRNPL ETFDH EXD1 NEMF CIAO3 ENSA DIS3L2 UQCC2 NOVA2 GTPBP10 NUP50 ACAA2 AGK GSTZ1 MAGI1 CAMK1D GTPBP4 CDC42BPB HSD17B10 NDUFA10 EIF3C SRP54 IST1 RPAP3 MYO6 BPNT1 DDX3X MIB2 SMG6 MARS2 SUCLG2 TRIO NCOR2 PPP1R7 LDB3 TRAPPC5 SUMO3 CNOT7 TRAP1 CS PCNT PEX19 ATP5PB NAXD LLPH ATP5IF1 HCFC1 HADHB EHD1 TXNRD2 SDHB OGT LCA5L NUP107 EPN1 MRPS25 NUP62 CHMP2B ARHGAP32 FKBP4 RRM1 MRPL28 IMPA1 NFS1 YAP1 GARS1 GAK FTSJ3 KARS1 IDH3G PAIP1 RUVBL1 TAX1BP3 FMNL3 DCP1B PHPT1 MTREX DLGAP2 HSPA9 UBE2G1 BICC1 ME3 DDX43 GIGYF2 CCDC93 FSIP2 DAXX GSPT2 FAM193A MARK3 SPAST NARS2 CCDC13 SLMAP METTL17 TRIP12 TJP1 EEF1D DNAJA1 FASTKD4 ACOX1 UBAP2 TMA7 POLDIP2 ENAH PRPS1 PDPR CCDC22 ATAD3A STRIP1 EIF2B4 VPS53 DAP LRRC40 CCDC39 PITRM1 FUNDC1 USP10 GGACT RBM15 MARS1 SAXO2 PDCD6IP OLA1 PKN2 VAPA PICALM LMNA PMPCA IDI1 HADHA ACSL3 TNNI2 CHD3 TTC1 KLC1 DNAJC2 ANKRD17 MRPL54 PPOX GAB1 TUBGCP3 TEKT3 GFM1 NUBPL STK26 ETFA SIN3A AHSA1 SVIL NUP88 GPT2 UTP15 USP7 TOP1 DAB2IP SUPT16H UBA5 STOML2 CTTNBP2NL ECPAS NDUFAF6 SPG7 CPAP RPS19 NDUFS1 ALYREF SNX33 GLS TARS1 HSD17B4 ARHGEF11 EIF3D STRN3 NOP58 RIOK1 IDH3A ATPAF2 TDRD6 DNM1L PAPSS2 UBP1 SNAP29 FBL PATL1 MRPL11 PARS2 ATXN2 CADPS CISD3 MRPL32 CCDC40 STAM CNOT6 SEPHS1 IRS1 BNIP1 CSNK2B DDX18 SMARCE1 MTAP ATP5F1A TCF25 RPS23 SUCLG1 SUCLA2 ASCC3 COQ6 HBS1L PLS3 RAD17 MRPL41 MAP4 PCBP3 TACC3 MRPL2 LAMTOR3 PPP5C HYKK SPTBN5 IDH1 MED1 IARS1 GRPEL1 EIF3A NDUFS7 ECHS1 INTS3 ARFGAP2 PITX2 ISYNA1 MTG1 PRRC2A BCOR AMPH ACADSB COQ8A HMGB1 PCM1 NDUFV2 BLTP1 UBA52 ECHDC2 SLC25A11 VPS13C ARRB1 TNIK SCFD1 DDX6 CEP192 SGPL1 YY1 GALK2 ARID4A CEP78 VWA8 USP9X TRIP11 EIF2S2 CDC37 C9orf78 SF3B3 UBE4B HSPD1 TOM1L2 MIB1 N4BP2 ZC3H12A SLC25A12 CTTN FDPS SPAG1 ALDH6A1 GTPBP3 MRM3 PFKFB2 CNOT4 MRPL53 ATG16L1 DCTN1 MOSPD2 XRN1 SMTNL1 DMAC2 MRPL37 TXN TIMM44 CCNA2 BBOX1 SNX6 PFDN5 RPS25 ARCN1 MRPL16 ABCF2

Column: jcb_202408042_tables2.xlsx-F-Datasets_vertebrates-Human_Name
Genes (1720): HMGN1 PIK3C2A CASK CLINT1 DYNC1LI1 TCTN3 USP36 CEP44 TBC1D31 PSME1 COMMD3 TEX9 CLASP2 TOR1AIP2 MAP2 POLR2A XIAP SEC24B PAK4 UBE2O ABTB3 TCP1 CLASP1 SSR3 NAP1L1 ARHGAP29 NIPSNAP1 MATR3 MIS18BP1 KIFBP HMGN3 ELAC2 NCOR1 HSP90B1 NUP85 PDIA6 ITM2C TRIO PKP4 MAP7D2 GPS1 KEAP1 CCAR2 SASS6 POLR2E YY1 CTSB IQGAP1 BLOC1S1 IFT20 PGRMC2 PLOD2 HGS STUB1 CIP2A LBR STAM PRKAR2A POMK PSMC4 GIGYF2 CUL1 CCDC77 MMGT1 MTDH CEP83 PPP1R9B ST7 SLTM MPP7 FOXO3 CEP20 OCRL NEDD1 CEP85 NME7 RBM8A CDC123 NEBL ATAD3A CYB5B RAD23B VAMP7 EMC8 SLC25A17 RAB6A SNX17 VPS50 PDZD8 ANKRD17 PPP6R3 HINT1 GPR180 UGGT1 CNOT3 MSH2 SMPD4 LZTS2 TAPT1 RAE1 STX6 TTC12 GLMN NDUFA13 TMEM120B PEF1 DYNC2I2 CEP170 TANK COPE PPP6C ZNF326 MAP7D3 DHX30 CRTC3 STX12 TRIM56 PIGS IRS4 SEC23A TMEM38B NUDCD2 SPATS2 CARHSP1 FKBP2 TBC1D19 KIAA0586 RAB35 LRIF1 KCNC4 HLA-A TXNDC5 SLC35B4 MARK2 PPP1R21 GAS2L3 SPC25 ARFGAP2 VAMP4 ARPC3 FKBP4 KLHL9 BCL10 YWHAG CPD CAV1 SCAMP3 GRIP1 MED29 NDUFS2 ABRACL TRIM26 PGRMC1 TBC1D2B ITGB1 GPATCH1 CEP120 AAK1 CHD8 ZNF622 AKAP1 TROAP TUBB2B RAB23 AP2S1 SH3GLB1 TTLL12 TOGARAM1 SELENOF KIFAP3 ACTR1A MBOAT2 GGA1 CNOT11 HK1 GARS1 EI24 APBB1 RASSF8 ERP29 MAPK9 NUP35 DCP1B CHID1 HSPA2 TMF1 AIP CEP55 MLEC CSRP1 ASCC2 OCIAD1 PKN2 IPO11 DGAT1 MYO9A MPP1 TMEM256 PTGES3 CDK2 KIDINS220 TMX4 KIAA1671 HCFC1 CLIP1 IDH3B GRAMD1A DNAJC7 PMS1 SPART WFS1 CARMIL2 N4BP2 TMX3 IFT22 BTF3 VMP1 PRRT3 CERS1 WDR45 DDX19B SMC2 MSH6 HTATSF1 USP22 ADD3 TMPO TOP2B PPP2R1A SLC30A1 TXLNA PPP6R1 CDC20 PLEKHA7 RTN3 SEC62 DNMBP LRRC49 CCDC47 DSC2 ARL13B RETREG1 NCBP3 RASAL2 STK24 ZNF598 TOR1A YWHAH NECTIN2 PFDN2 PEBP1 SYNRG TRPM7 FERMT2 RAVER1 MTCH2 SLC39A7 WDR11 SDAD1 PLD3 IPO4 GORASP2 IPO8 EPPK1 CCT2 MGST1 SELENOH TSR1 DNAJA2 AASDHPPT BCAP31 CCDC112 TMEM35B VCL STAM2 DTNB MARCKSL1 PDLIM5 YEATS2 DYNLL1 PHIP CSNK1D SEC24C GLOD4 HSBP1 RTL9 STIM2 SLC6A6 MBOAT7 RAB18 SMC3 ERAP2 HMOX2 CALM2 LMAN1 WASF2 ANLN CDC37 ZNF280C CD2AP TMEM43 EBP NSA2 ACBD3 TNPO1 TMEM115 ZC2HC1A SRSF10 SEMA6A PTDSS2 AATF TOP3B HACD2 LNPK TUBB4B NDEL1 DNAJC11 CKAP5 CAMSAP2 PAWR ZMPSTE24 KLC2 METTL3 ODF2 SKA2 NMT1 SOAT1 ATP2B4 SLC30A5 TMEM160 STAU1 WDR81 ATP2B1 TMEM161A SEC31A PRAF2 PARD3 CCT5 PMPCB CEP76 ECD CRYBG3 VAMP8 DCTN5 MINPP1 GKAP1 LZIC NOTCH2 LMF2 WAPL TEX264 CIZ1 ADGRL2 PIN1 CCP110 EPHA2 RCOR1 UFL1 GPHRA MAGED1 GPC4 ARGLU1 AURKA ATP13A1 XPO7 TTC13 ENTR1 UPF1 AAR2 MAPRE1 DIAPH3 SLC12A4 CEP290 DHRS7 SRP72 KIAA0319L DNAJC16 SIRT2 LIMD1 SACK1H PRPF38B NUP133 SLC30A6 SELENOI TTLL5 ASPH TMED10 ENAH SAMD8 FSD1 COMMD4 HSPBP1 DRG2 NCK1 PRKACA FANCI LSG1 PTK7 HAUS4 CNTRL HNRNPM SLC75A1 FLVCR1 ESYT2 PDRG1 SORBS1 SURF4 TSNAX DNMT1 GALK1 PDHA1 MTPN PSMD4 VAT1 TRIP11 CNPY2 EMC7 DGKE HMGB2 GANAB SNAPIN ANO6 CD99 HAUS3 FH TUBGCP2 PAPOLG C2CD3 NUFIP2 TUBA1A CEP131 MOGS RTN4 ANO10 EFR3B WDCP MIF HSDL2 VANGL1 LMCD1 CEP192 ALDH3A2 SDHA NDUFS1 IRF5 LEMD3 NSUN2 ECH1 TASOR GEN1 CYFIP1 PSMG1 NOB1 THEM6 TMEM245 TMEM17 AGTPBP1 RTTN STK3 ATP2C1 SCD5 LONP1 MIA3 ABHD12 SPAG5 RABL3 NCAPD2 TBC1D15 CAPN1 FBXO22 PIK3R1 WDR62 SPCS1 ISOC1 FCHO2 ZC3H14 ILKAP MAP9 ARF5 ATP7A RPAP3 ERGIC2 ANKDD1A AK2 GNB1 RAB11FIP5 SETD7 WASHC5 PWP2 ANAPC5 LRBA MAPT VKORC1L1 SUN1 CCDC92 CD99L2 WDR20 ZC3H15 RUSF1 AKAP5 CTTNBP2NL SLC9A1 SDCBP CACHD1 INSR NPHP4 SLC35B3 CNTROB KIAA0753 CAMK2B JAGN1 BIRC6 CENPH DNAAF10 TARBP1 HMGCR GNAO1 DDRGK1 TNFRSF10B CEP164 GBA2 CXADR VIM EMSY MCAM ROR2 CCHCR1 STEAP3 PANX1 DDX56 GIGYF1 LUC7L2 VAMP2 PCGF1 ATP1A1 NT5C2 HSPA4 PPP2R3C CSNK2A2 DNM2 TFIP11 PDCD5 UGT8 NOL11 WDR33 SLC1A4 PLEKHA1 GPR107 MOB2 TMEM87A TSFM TANC1 SIPA1L2 VWA8 PKMYT1 CSRP2 SACK1D CC2D2A NAA15 DSP SCLT1 DCTN3 CBL COMMD8 MAP1S AHCY NECAP2 RBMX CCT4 NOLC1 DYNLT2B RCOR3 MASTL CKAP2L TBC1D5 DEGS1 CSNK1A1 ELOVL1 HACD3 FNBP1 LRRCC1 SLC35F2 CDK16 MAPRE3 EMC10 COPA SLC1A5 RAB11B PCM1 CCZ1B ATP5MG ENO2 BICD1 RALY WASHC2A LNPEP INVS TLCD2 AAAS PSMD1 SNAP23 FLOT2 ERLIN1 SPATA2 RAB8A RBM20 SGPL1 UNC45A CCDC61 SRPRB LATS2 CTBP1 SEL1L MCM10 TMEM184C ANXA1 KIF1B CAMLG WASHC3 SACK1B FAM234A FZD6 RHBDD2 NCK2 DDX24 CNPY3 SKA1 FLOT1 LIN54 CHTOP VRK2 ARFIP1 LLGL1 CCDC124 ACTR3 CYLD TMEM67 GPAA1 PLK1 UNC5C EML4 PTPN2 HSPA12A RIOK2 SLC4A7 POFUT1 NCKAP1 DNAAF2 TRIM41 ERC1 SSBP1 XRN1 DDX54 TENM1 IFT57 SNX30 ELF2 PPFIBP1 PSMC3 TOLLIP COLGALT1 REEP5 RIPK2 TMEM209 PSMD7 PLEKHA5 BET1L SNX2 RAB11FIP1 SPATS2L APC OSBPL11 MPHOSPH9 FNDC3A INA ANKS6 PASK NUP205 SPTBN5 JUP PDXDC1 MAGT1 LPCAT1 SLC33A1 MCM2 IPMK RPAP2 NPLOC4 NUP210 BLZF1 PRKCI DNAJB6 TMEM9 STOM RIOK1 SLC39A14 TMEM222 CRKL UBR4 TJP2 NUDCD3 MTUS1 HSPA1B GPAT3 CEP95 NUP98 DSG2 CFAP97 PIGK SYNM PACSIN2 C1orf35 ABCD3 MAP7D1 STXBP4 ATP6AP1 PYCR1 PTPN13 TECR TIGAR SSRP1 INO80B CEP295 CCDC85C ALG6 SNX19 HS1BP3 TOP2A PPP2R2B TRIM13 FAM120A ACTR10 ESS2 HYOU1 PTAR1 PLK4 RBM12B REEP2 STX7 MIB1 CPVL TBL1XR1 RCN1 TAB1 ANKRD28 TMEM138 DYNC1I2 R3HCC1L MTMR6 TTF2 HACL2 CCNB2 AHI1 ATP1A2 NRBF2 CNNM3 SPATA24 KBTBD6 KNSTRN NOL10 PPIB SPCS2 DYNC1LI2 TMEM237 REEP4 WDR83 YIF1A LRPAP1 ARL2 RHOA SPICE1 CDK5 PDCD2L KIRREL1 SIL1 SAP130 SWAP70 PSMD2 ZDBF2 TMSB10 KLC4 RAB1A FLII HAUS8 GRB2 CKAP2 CBARP SLC1A3 ASCC3 RPN2 RAB5B SRP9 NAV1 FDXR CEP128 RUVBL1 ANK2 KIF14 HSPA1L ORMDL3 NUF2 COMMD2 DVL2 PREB SQSTM1 PAFAH1B1 PPP1R13B MANF SLC20A1 IFT81 SPATA18 FAM199X IRAK1 NIN SCAMP4 SLC12A2 SPRY4 NUP43 PPP1CA SLC3A2 DHCR7 ARHGAP1 LIN7C CDS2 SLC5A6 BAG3 TMX1 TMEM33 PYCR2 C19orf25 ARL6IP5 LUZP1 ARID1B UBXN4 RGPD1 BSN PALLD MAP2K1 NCS1 CPSF7 VAMP3 CEP19 PLS1 VAPB BLM PDCL3 IQSEC1 TRAF7 MLLT10 SEC16A UNC5B KATNB1 CETN2 YTHDF1 COMMD6 NSF APMAP POGLUT3 MMP15 ARFGAP3 IFT27 ATP2A2 CCT7 SRBD1 DPY19L1 HAUS5 NUDC PAK2 ZNF318 EIF2AK3 COPS3 HSPA5 ITM2B GOPC VANGL2 DLGAP5 SIRT1 IGF2BP2 CACTIN CSPP1 STIM1 EGLN1 ATP6V1B1 GOLGA5 SRA1 NAA10 PRPS1 ATP6V1F TPGS1 C18orf32 IARS2 NDUFS8 ARFGEF3 SMG9 DCTN2 TYMS NINL KDELR2 RER1 INTS9 ERLEC1 PALM GORAB POR EPN2 CDCA3 ERGIC3 OGA LARP1B EFNB1 GOSR1 KRTCAP2 GRM5 MTAP STX16 DOLPP1 PELO MRTFA PIP4K2B SH3GLB2 NSDHL KMT2A ORMDL2 WDR41 NIBAN2 ACADSB ARCN1 RPGR MAP1LC3B HM13 DYNC1H1 EMC6 ROR1 UBIAD1 CYP51A1 CDCA2 SLC11A2 DCTN4 EHBP1 CCDC134 RAB2A GOSR2 SLC20A2 TBC1D22B DYNLRB1 HAUS1 NENF MAP4K4 PIGT AP4S1 VARS1 TBL3 SEC22B PYGL TRIM37 EPHB4 ATXN10 NEK1 RFC2 RAB7A MOCS2 LRRC47 WASHC4 TP53 NKRF SFT2D3 CLCN7 TCTN1 PSMD14 LYN DEPDC1B PDIA4 SDF2L1 GPRC5A EVC2 DVL3 CSK NUMB FADS2 ZC3HAV1 ANK3 SCYL1 NOP58 FKBP8 PPP2CA ITGA6 NEK8 ACTR1B AP3D1 COPB1 KCTD12 TRA2B AP1B1 CAPZA2 CCDC22 MYCBPAP SNU13 POLR2C HDAC3 LRRC2 MKS1 TP53I11 CNOT9 SEC24A DNAJA1 SLFN11 SYAP1 DNAJC10 POC1B ACSL3 FUBP3 SMG7 NBR1 SUPT16H ANKRD26 SPATA2L DERL1 FMR1 NOTCH1 TIMM23B STRN4 ZDHHC5 ALG3 TUBGCP3 KIF23 SEC11A KNL1 PALS1 CHP1 LTV1 AGPAT1 P4HB UBE2G2 DAPK3 RPS6KA1 SLC38A9 ARHGEF18 GSTK1 SNX4 ARHGEF2 ALMS1 NIPSNAP2 FAM171A1 PPP2R2A CPAP ETFB TMED9 ZDHHC20 PFDN1 YES1 NNT CLGN WLS MGST3 NR3C1 CCNA2 DPCD IPO5 CAMSAP1 RPN1 SCRIB GPAT4 TAP2 AGFG1 CEP170B DNAJB11 SLC6A8 SLC12A7 TNRC6B PCNT TJP1 GTSE1 SH3D19 TXNDC9 ABCC5 ASIC1 B9D2 FAM161A NVL MPZL1 CPNE3 VCPIP1 ARHGAP21 CYB5R3 RPP38 CEP104 TFRC SECISBP2 ATP11C HSD17B12 DBT MOB4 SENP2 CUL4B IFT46 WDR55 VPS45 NETO2 TTK PDIA3 HSP90AA1 ADD1 DDX3X ANAPC1 ERBIN RPRD2 CCSER2 TUBB NACA CETN3 TTC28 FAF2 XPC CSNK1E SH3RF1 PALD1 FKBP10 TP63 ABCC1 BAIAP2 DLG5 MIS18A RBSN KATNA1 EIF4ENIF1 SCYL2 TNIP1 AURKB SLC7A11 SAR1A RAD50 NUCB2 HMMR KIF1A SCAMP1 TRA2A GOLGA3 NOP2 SLC39A6 SLC7A5 CEBPZ LASP1 AP3M1 DDX47 CKAP4 BNIP1 PRDX4 EXOC4 FTSJ1 SLAIN2 SLC6A15 ZBTB21 BCOR ANKLE2 PLOD3 UBE2J1 CCDC57 CENPE SUN2 SMG5 TBCEL CEP85L RIMOC1 JPH1 MLXIPL OGT SIPA1L1 IFT74 SH3KBP1 OFD1 SHISA2 RALGAPA1 EXOC3 SCAMP2 PROSER3 EDC3 MGA EMD ACTR2 TTLL4 SNX9 PCBP3 RAB10 ASS1 APP LYSMD3 SRSF2 CLNS1A CLCC1 NUP107 CTNNAL1 NBEA RELA WASHC2C CEP15 TAB2 SIPA1L3 APPL1 AKAP11 SDCCAG8 CPNE8 CC2D1A DDX3Y GAB1 PHLDB3 CISD2 TXLNG SCFD1 PUS1 DCLK1 RCN2 LRP6 CHPT1 BAG2 NEK4 ERLIN2 MAPK1IP1L LCLAT1 ALG9 DCAF7 YIF1B DYNLL2 F11R STX5 KANK2 CACNA1A NUBP2 EPB41L5 SUGT1 TMEM41A ESYT1 PEA15 PPM1F TNRC6C SPC24 ISCA1 SMCR8 PCDH7 GPS2 SMAP2 AP4B1 SRPK1 BET1 MRE11 RABL6 CKB NDUFA9 PRRC2B ATP6V0C RAB9A SLCO4A1 NDUFB4 SLC29A1 TMED2 CDKAL1 DNAJC3 LSR SLC5A3 BSDC1 YTHDF3 TTC4 TMEM51 VN1R5 VMA22 SLCO4C1 RAB3GAP1 SLC39A10 USE1 HERC2 UGGT2 ODF2L SAMHD1 GYS1 MB21D2 TUBB4A FAM171A2 BRI3BP PODXL CNNM2 RAB31 CRK HBS1L DVL1 DERL2 IGF2R WRAP73 MICAL3 FZD5 YWHAE PRMT3 SNX27 MED4 VPS33B KLF12 TMEM109 TXNDC16 NFATC3 CNOT10 CAMSAP3 IPO7 SLC6A9 RRM2 YTHDF2 LRRC59 TTC1 SLC38A2 PRC1 NUDT19 HSPA8 TMEM230 SCN3A TBL2 PDCD4 VBP1 IPO9 STK26 CEP89 NDC80 PM20D2 FBF1 PRKRA TUBA1C NXF1 EMC3 SEMA4C TAF12 CAMK2D SLC30A7 GGA3 STIP1 LMNA LMO7 USP6NL STX8 RAPGEF6 FAAP20 SNX5 DLG1 GCC1 TMEM216 MIB2 GLUD1 CTSV SCARB1 GARRE1 SEC23IP PTPN12 CEP57L1 NRBP1 SHKBP1 GOLT1B COPB2 CEMIP2 TUBA8 SAMD4B LMBR1L NMD3 CARMIL1 DCLK2 TUBAL3 CEP41 SLC7A1 KIF2C OSBPL8 KIF7 OSBP DYNLT1 LSM14B NCLN TCHP STX18 DCPH1 TAF2 STIL UXT CHMP7 PLEKHG1 GSE1 CCNB1 MZT2A DICER1 NCAPH LZTS3 KIAA1217 VMA21 NDC1 CALU PLOD1 RAI14 EMC2 CDC25C SHC1 BTRC TAP1 LRP2 KLC1 PRKAA1 PHLDB2 STAMBPL1 YTHDC2 EBNA1BP2 MTR PRPS2 TCTN2 GTF3C3 SIGMAR1 GPR108 KIAA1549 SEC23B SAV1 CTNND1 DDX23 FAM91A1 POLR2M TMEM214 PKP2 CCT3 TP53BP2 MESD DCDC2 TOX3 FRS2 SCYL3 SEC11C NPHP1 NCKIPSD TM9SF2 KIAA1328 CEP43 FBXW11 NDUFS3 SLC37A4 DYNC2I1 EBAG9 EFNB2 TM9SF3 USP54 DHRS7B OCLN RINT1 IKBIP POC5 TRAM1 NDUFV1 MIIP NUP153 CCT6A OS9 ATP6V0A2 BANF1 ECHDC1 ARRB2 LCA5 CNOT1 SRGAP2 MARK3 TDRD3 TRIM36 GNL3 SSX2IP SLC19A1 DAD1 ANP32A BCAS3 CCDC102A ATP6AP2 PDLIM7 AP3B1 WDR3 JAG2 SERPINH1 ADIPOR1 CLTC CEP162 CEP63 CNOT7 SMARCAD1 AMOT CNIH4 NCOA5 LATS1 PDZD11 TVP23B SDHC RAB3IP NAP1L4 SSR1 MACO1 TMCO1 TALDO1 NARS1 UQCRC1 TMTC3 B9D1 FA2H SVIL COQ6 KIZ DST NDUFV2 CFAP410 TNRC6A NUP50 CACYBP CEP135 HYPK CLPTM1L SNAP47 RPGRIP1L VEZT MYEF2 GPI EML1 GID8 LPCAT3 RBFOX2 MCTS1 HECTD1 CCDC138 AP2B1 GPX1 AP2A1 ADIPOR2 OBI1 NUP160 YKT6 TLCD1 LRP8 CDC50A ERO1A AKTIP PDCL EPS15 ATG2B RBM15 ERICH5 PLP2 PHF21A TBK1 RRM1 SPEN YARS2 DPY19L3 RPGRIP1 IFT54 TRIP12 NCOA2 HOOK3 ANKRD52 PFDN4 NDUFA5 P3H1 ALDH1B1 CALR HSPA6 RHBDD3 UNC93B1 KTN1 DHX35 MAPRE2 COPS4 GPX4 EMC4 DNAJC1 RPF2 LPP PFDN6 HAUS7 NUP155 CSTPP1 ACOT9 ADCY9 STK4 PTDSS1 DCTN6 NFRKB WDR77 CANX NDE1 MPRIP CDK4 ABCE1 SEC13 VAPA EPB41L1 CCDC66 ATP6V0A1 KDM1A NEK2 FKBP3 MT-CO3 CCDC14 SLC38A1 RELL1 RABEP1 ARFIP2 FAM171B ERO1B DCTN1 CEP97 PIH1D1 YLPM1 RNH1 TEX2 AKIP1 STX10 CCT8 MAP7 NUP58 CAPZA1 SLC7A2 APOL2 DDOST VPS51 PTPN1 EMC1 GTPBP1 CCDC18 NUS1 BCR PFDN5 PDS5B TRIM2 TRIM9 TRIP6 PHACTR4 COPZ1 SENP3 TFG SLC12A6 KIF2A ABLIM1 PIGU MOSPD2 IBTK CEP152 BTF3L4 TOR1AIP1 AIFM1 PIBF1 KIF3A TRIM62 HIP1 LYPLAL1 USP5 WDR6 HSP90AB1 SCD IQCB1 TMEM41B UTRN LIMCH1 PDCD11 SPCS3 SNX3 PPIH CERS2 VMA12 C1orf198 C1QBP AUP1 GLUD2 TBCE FAM219A SKA3 COG3 BICD2 CAD SEC63 TNIK MFAP3 WASHC1 RGPD3 PRKCSH RFC5 NDRG1 BAIAP2L1 PSMC5 RFT1 FSAF1 AHCYL1 CEP350 AGK GFPT1 PSMC6 SLC25A12 NCKAP5L PRRC2A FKBP15 ZSWIM8 MARVELD2 ITSN2 PDZRN3 COPG1 URI1 P4HA1 STT3B CTNNB1 AP4E1 AKT2 NUP54 EPN1 USO1 CEP72 NUP88 ABCB10 SRPRA TES ADSL HAUS6 POC1A HSD17B4 NEURL4 PPP4C HAUS2 EPHA7 SUGP2 ETFA VPS33A HSPH1
